Gene lists read by software from the paper's tables and supplementary files (Rummagene). Names were converted to human gene symbols, whatever the organism studied; row order is not kept.

Genes (1954): AACS, ABCA3, ABCB5, ABCB6, ABCC1, ABCC10, ABCC5, ABCC6, ABCC8, ABCC9, ABCG2, ABCG4, ABHD1, ABHD16A, ABHD18, ABHD2, ABHD3, ABI1, ABI2, ACAD10, ACAN, ACAP2, ACSL6, ACSM2B, ACSM5, ACTA2, ACTB, ACTC1, ACTL7B, ACVR2A, ADAD2, ADAM12, ADAM20, ADAM33, ADAMTS12, ADAMTS13, ADAMTS15, ADAMTS2, ADAMTS3, ADAMTS4, ADAMTS8, ADAMTSL1, ADAMTSL3, ADCY2, ADCY3, ADCY6, ADCY8, ADGRA1, ADGRB1, ADGRB3, ADGRE1, ADGRF1, ADGRG4, ADGRG6, ADGRV1, ADIPOR1, ADORA3, ADRA1A, ADRA2B, ADRA2C, AEBP1, AEBP2, AFAP1L2, AFF1, AGBL4, AGPAT1, AGXT, AICDA, AKIRIN2, ALDH1L2, ALDH3A1, ALG8, ALX4, AMBRA1, AMER2, AMER3, AMPH, ANAPC5, ANKAR, ANKRD12, ANKRD13B, ANKRD24, ANKRD31, ANKRD33, ANKRD34C, ANKRD65, ANKS1B, ANLN, ANO2, ANO7, AP3B2, APC2, APCDD1L, APLF, APOA4, APOOL, APPL2, AQP2, ARHGAP10, ARHGAP32, ARHGAP39, ARHGEF16, ARHGEF4, ARL10, ARL8B, ARMC8, ARMCX3, ARMCX4, ARMCX6, ARMH3, ARPP21, ARSI, ARSJ, ASAP1, ASAP3, ASB8, ASIC1, ASIC2, ASIC3, ASIC4, ASPH, ASPNAT, ASRGL1, ASS1, ASTN1, ASTN2, ASXL2, ASXL3, ATAD2B, ATCAY, ATF4, ATF6, ATF6B, ATF7IP2, ATG9A, ATOSA, ATP10A, ATP10B, ATP13A2, ATP13A4, ATP1A2, ATP5PF, ATP6V0A1, ATP6V0E1, ATP8A1, ATP9B, ATXN10, ATXN2, AURKA, AZGP1, B2M, B3GNT4, B4GALNT1, B4GALNT2, BAIAP2L2, BARD1, BAZ1A, BBLN, BCAN, BCAP31, BCAR3, BHLHE22, BLTP2, BMAL2, BMP2K, BMP3, BMPER, BMPR1B, BMPR2, BPTF, BRAF, BRAP, BRCA1, BRICD5, BRINP1, BRK1, BRME1, BRSK2, BSN, BTBD10, BTBD3, BTRC, C10orf71, C11orf87, C12orf75, C1QL3, C1S, C1orf50, C22orf15, C2CD3, C2CD4C, C2CD5, C2orf72, C3orf52, C4orf50, C4orf54, C6orf132, C8orf34, C8orf48, C9orf152, CA12, CA2, CA5A, CACHD1, CACNA1A, CACNA1B, CACNA1C, CACNA1E, CACNA1F, CACNA1G, CACNA1H, CACNA1I, CACNG2, CACNG4, CACNG8, CADM3, CADPS, CALD1, CALHM1, CALM3, CALN1, CAMK2A, CAMK2B, CAMKV, CAMTA1, CANX, CAPN11, CAPN7, CARD14, CARMIL1, CASR, CATSPERG, CATSPERH, CBFA2T2, CCAR1, CCDC116, CCDC150, CCDC171, CCDC180, CCDC184, CCDC30, CCDC74A, CCDC74B, CCDC8, CCDC87, CCDC91, CCDC92, CCL5, CCN1, CCNB1, CCNYL1, CCSER1, CCZ1B, CD109, CD164, CD207, CD209, CD248, CD300LG, CD99L2, CDC14A, CDC25A, CDC27, CDC42BPA, CDH10, CDH13, CDH22, CDH7, CDH8, CDHR3, CDHR5, CDIP1, CDK14, CDK17, CDK5RAP2, CDK8, CDKAL1, CDRT4, CDYL, CEACAM19, CECR2, CELF2, CELF4, CELSR2, CELSR3, CENPI, CEP128, CEP170B, CEP350, CEP41, CEP57L1, CEP70, CEP85, CERCAM, CERS2, CERS6, CETP, CFAP157, CFAP20DC, CFAP300, CFAP46, CFAP54, CFAP57, CFAP65, CFAP97D1, CGREF1, CHAC1, CHADL, CHD1L, CHD5, CHD6, CHDH, CHKA, CHP2, CHRD, CHRM1, CHRM2, CHRM3, CHRM4, CHRNA4, CHRNB2, CHST6, CHSY3, CILP, CILP2, CIZ1, CLBA1, CLDN16, CLDN18, CLDN19, CLDN2, CLDN23, CLDN4, CLDN9, CLEC16A, CLEC4F, CLIP1, CLN6, CLNS1A, CMYA5, CNBD2, CNGA3, CNNM1, CNOT11, CNOT6L, CNR1, CNTD1, CNTN2, COBL, COL1A2, COL20A1, COL27A1, COL28A1, COL4A4, COL5A1, COL6A1, COL6A6, COL7A1, COLGALT2, COLQ, COMMD7, COP1, COQ2, CORO1C, CORO6, COX6B1, COXFA4L2, CPED1, CPLANE1, CPLX2, CPNE6, CPT1A, CPT1C, CRACD, CRAT, CRB1, CRB2, CREM, CROCC2, CRP, CRX, CRYL1, CSF3, CSMD1, CSMD2, CSNK1G1, CSPG4, CSPG5, CSRNP3, CST3, CSTF3, CTCFL, CTDNEP1, CUZD1, CXCR6, CYB5D2, CYP11A1, CYP19A1, CYP1A2, CYP21A2, CYP3A5, CYP4F8, CYP8B1, DAAM1, DAAM2, DACT2, DACT3, DAD1, DAO, DAP, DAP3, DBH, DCAF12L1, DCAF4L1, DCBLD1, DCC, DCLK1, DCLK2, DCLK3, DCT, DCTN2, DCUN1D2, DDN, DENND1B, DENND2B, DEPDC5, DERL1, DESI1, DGKD, DGKG, DGKI, DHH, DHX33, DIO3, DIRAS2, DISP2, DISP3, DKK1, DKK2, DLEC1, DLG1, DLGAP1, DLGAP3, DLST, DLX1, DMKN, DMP1, DMRT1, DMTN, DNA2, DNAAF1, DNAAF11, DNAAF9, DNAH11, DNAH17, DNAH2, DNAH3, DNAH5, DNAH9, DNAI1, DNAI4, DNAJB6, DNAJB8, DNAJC16, DNAJC3, DNAJC6, DNHD1, DNM1L, DNM3, DNMT1, DONSON, DPP6, DPY19L1, DPYSL5, DRC10, DRC5, DRC8, DRD1, DROSHA, DRP2, DSCAM, DSCAML1, DTNB, DUOX2, DUSP26, DUSP4, DYM, DYNC2I1, DYNLL1, DYNLRB1, DYRK1A, DZIP1, ECPAS, EDA, EDN3, EEF2K, EFCAB11, EFCAB12, EFEMP2, EFNB3, EFS, EGLN3, EIF1, EIF3J, EIF4E, EIF4G3, ELAVL3, ELF2, ELFN1, ELFN2, ELMOD3, ELN, EMC3, EMILIN1, EMP3, EMSY, ENAM, ENOSF1, ENPEP, ENTPD5, EPCIP, EPHA10, EPHA7, EPPK1, EPS15, EPS15L1, EPS8L1, ERBB4, ERBIN, ERI3, ERICH3, ERLN, ERMARD, ERO1B, ERVW-1, ESPNL, ESR1, ESRP2, ESYT2, ETFA, EXD3, EXOC6B, EXOSC1, EXT2, EXTL1, EYA3, EYA4, F11R, F7, FA2H, FABP5, FADS2, FAIM2, FAM120A, FAM135B, FAM13B, FAM163A, FAM171A2, FAM180B, FAM185A, FAM186A, FAM186B, FAM193B, FAM194C, FAM20B, FAM216A, FAM234B, FAM47C, FAM78B, FANCL, FAT1, FAT2, FAT3, FAXDC2, FBXL17, FBXL20, FBXL4, FBXO40, FBXW10B, FCHO2, FCHSD2, FCRL4, FEM1A, FERMT1, FGD4, FHIP2A, FHL1, FIBCD1, FIP1L1, FLACC1, FLI1, FLRT1, FLRT2, FLRT3, FMN2, FNBP4, FNDC1, FNIP1, FOCAD, FOXA1, FOXD2, FOXD3, FOXI2, FOXJ1, FOXO6, FRAS1, FREM1, FREM2, FREM3, FRK, FRMD4B, FRMPD1, FRZB, FSCN2, FSIP2, FTH1, FTL, FUNDC1, FUT6, FUT8, FXYD1, FXYD5, FYB1, FZD10, FZD2, FZD9, GABBR1, GABPB1, GABRA2, GABRA4, GABRB2, GABRB3, GABRG3, GABRP, GAL3ST1, GALK2, GALNT16, GALNT17, GALNT8, GALNT9, GALNTL6, GALR2, GAPDH, GARS1, GAS2L2, GASK1A, GATA1, GCK, GCLM, GFAP, GFPT1, GGN, GJA3, GJB4, GJC2, GLA, GLCCI1, GLE1, GLG1, GLI2, GLIS3, GLYATL2, GNAQ, GNAS, GNB4, GOLGA1, GOLGA4, GOLGA6L22, GOLGA6L6, GOLM2, GON4L, GOSR1, GP5, GPATCH2L, GPATCH8, GPBP1, GPC1, GPC6, GPCPD1, GPD1, GPD2, GPR12, GPR135, GPR150, GPR158, GPR17, GPR176, GPR179, GPR26, GPR39, GPR61, GPRC5C, GPRIN2, GPX1, GRB10, GREB1, GREB1L, GREM2, GRHL2, GRID1, GRIK3, GRIN1, GRIN2A, GRIN2B, GRIN2C, GRIN2D, GRIN3A, GRM1, GRM2, GRM3, GRM4, GRM5, GRM6, GRM8, GSE1, GSG1L, GSK3B, GSR, GTF2A1L, GTF3C6, GVQW3, H2BC21, H3-3A, H3C10, HABP2, HADHB, HAND2, HAP1, HAUS1, HCN3, HCN4, HDAC9, HEATR4, HECTD4, HECW1, HERC1, HERPUD2, HES2, HEYL, HHIP, HHIPL1, HINFP, HIPK3, HIPK4, HMGA2, HNRNPCL2, HNRNPLL, HOOK3, HOXA2, HOXB3, HOXB8, HOXB9, HOXC12, HOXC13, HOXD10, HPDL, HPN, HPS4, HRC, HRNR, HS3ST2, HSPE1-MOB4, HSPG2, HTATIP2, HTR1A, HTR1D, HTR6, HUNK, HYDIN, ICA1, ICAM2, ICAM5, ID1, IFNA6, IFT140, IGDCC4, IGF2BP1, IGFN1, IGSF10, IGSF3, IGSF9, IHO1, IKBKB, IL10, IL31RA, ILK, INAVA, INHBB, INPP5A, INPP5B, INPP5J, INSIG1, INSM1, INSRR, INSYN1, INSYN2B, IPCEF1, IPO11, IQCN, IRAG2, ISLR2, ISM2, ITGA10, ITGA11, ITGA7, ITGB3BP, ITIH1, ITIH3, ITPKC, ITPRID1, IYD, JAKMIP3, JPH1, JPH2, JPH3, KANSL3, KAZALD1, KCNA1, KCNA10, KCNA4, KCNA6, KCNA7, KCNB1, KCNB2, KCNC1, KCNF1, KCNG4, KCNH4, KCNJ12, KCNJ14, KCNJ16, KCNJ6, KCNJ8, KCNJ9, KCNK10, KCNK13, KCNK2, KCNK3, KCNN2, KCNQ2, KCNQ3, KCNS1, KCNS2, KDF1, KDM1A, KDM4B, KDM4C, KDM4D, KHDC4, KIAA0319L, KIAA1191, KIAA1755, KIF19, KIF1A, KIF6, KIF7, KIFC2, KIR2DL3, KIRREL3, KLHDC10, KLHDC7A, KLHL29, KLHL30, KLHL34, KLHL38, KLK2, KMT2C, KPRP, KRABD3, KREMEN2, KRT15, KRT18, KRT6A, KRT8, KRTAP5-4, L1CAM, LAMC2, LAMTOR1, LARP1B, LARP4, LAT, LCA5, LCN2, LCORL, LCT, LDB3, LEFTY2, LEMD2, LGI3, LGI4, LGMN, LHX9, LILRB5, LIN52, LINGO1, LINGO4, LIPG, LMBR1, LMNA, LOC124900286, LOC124903372, LONRF2, LOXHD1, LPAR1, LPAR5, LPIN3, LPP, LRAT, LRBA, LRCH3, LRFN2, LRIT1, LRP11, LRP1B, LRRC15, LRRC28, LRRC3, LRRC4B, LRRC4C, LRRC55, LRRC63, LRRC7, LRRC75B, LRRC8D, LRRC8E, LRRFIP1, LRRFIP2, LRRN1, LRRN2, LRRTM4, LRTM2, LRTM3, LTBP1, LY6G5C, LZIC, LZTS1, MAB21L1, MAB21L2, MAGEL2, MAGI1, MAGI2, MAGIX, MALL, MALRD1, MAMDC4, MAN1A2, MAN2A1, MAP1LC3A, MAP2K4, MAP3K5, MAP4K3, MAPK12, MAPK15, MAPK4, MAPK8IP2, MAPT, MARCHF6, MASP1, MAST1, MAST4, MAX, MBOAT2, MC1R, MCF2L2, MCHR1, MCTP1, MCU, ME3, MED12L, MED17, MEGF10, MEIS1, MEIS3, MELTF, MEMO1, MERTK, MEST, METTL15, MEX3B, MFF, MFN1, MFSD11, MFSD2A, MGAT5B, MGST2, MICALL2, MIER1, MIGA1, MIGA2, MINAR1, MISP, MITD1, MKRN3, MLC1, MLIP, MLLT10, MLXIPL, MMP11, MMP19, MOB1B, MOBP, MOCOS, MOGAT2, MORC3, MOV10L1, MPP7, MPPED1, MROH7, MRPS35, MRS2, MST1, MST1R, MT3, MTCL1, MTDH, MTFR1L, MTMR12, MTMR2, MTUS2, MUC12, MUC13, MUC16, MUC17, MUC19, MUC2, MUC21, MUC22, MUC3A, MUC4, MUC5AC, MUC6, MUCL3, MXRA5, MYH14, MYH3, MYH7B, MYL4, MYLK2, MYO15A, MYO16, MYO18B, MYO1D, MYO9A, MYOC, MYOCD, MYOM1, MYRF, MYT1, MYT1L, N4BP2L2, NAALADL2, NAB1, NACAD, NALF1, NALF2, NAP1L4, NAT14, NAT16, NBAS, NCCRP1, NCK2, NCKAP5, NCOR1, NDNF, NDST3, NDUFA6, NDUFAF3, NDUFAF6, NEDD4L, NEFM, NENF, NEU4, NEURL3, NF1, NFASC, NFATC4, NFE2, NFIB, NFX1, NGFR, NHERF4, NHLH2, NKX2-4, NLGN2, NLK, NLRC5, NLRP4, NLRP5, NLRP7, NNMT, NOL10, NOMO1, NOVA1, NPAP1, NPAS4, NPC1, NPHS1, NPIPA9, NPRL3, NPTXR, NR1I3, NR2F6, NRDC, NRF1, NRIP1, NRXN1, NRXN3, NT5DC4, NTN1, NTN5, NTNG1, NTRK3, NTSR1, NUCB1, NUDT21, NUP35, NUP54, NUTF2, NWD1, NWD2, NXPH3, NYAP1, NYNRIN, ODAD1, OLFM1, OLFML3, OLIG2, ONECUT1, ONECUT2, ONECUT3, OR11A1, OR1D2, OR4K13, OR51E1, OR5M1, ORC4, OSCP1, OSR1, OST4, OTOG, OTOP1, OTUB2, OTX2, OXR1, OXTR, P2RX6, P3H2, P3H3, P4HA2, PABPC3, PAFAH1B1, PAIP1, PALM3, PAN3, PAPPA2, PAPSS1, PARL, PARP6, PARVB, PASK, PATE1, PAX2, PAX6, PAX7, PAX9, PBLD, PBX4, PCARE, PCBP2, PCCA, PCDH1, PCDH10, PCDH11X, PCDH11Y, PCDH15, PCDHA1, PCDHA10, PCDHA4, PCDHAC1, PCDHB1, PCDHB12, PCDHB13, PCDHB15, PCDHB3, PCDHB4, PCDHB6, PCDHB7, PCDHGA1, PCDHGA10, PCDHGA11, PCDHGA12, PCDHGA2, PCDHGA4, PCDHGA5, PCDHGA6, PCDHGA7, PCDHGA8, PCDHGA9, PCDHGB2, PCDHGB3, PCDHGB4, PCDHGB5, PCDHGB6, PCDHGC4, PCDHGC5, PCGF6, PCK1, PCLO, PCMTD1, PCNT, PCOLCE, PCSK4, PDE11A, PDE1C, PDE2A, PDE3A, PDE4C, PDE4DIP, PDE6A, PDIA3, PDK1, PDLIM1, PDLIM5, PDSS1, PDXDC1, PDZD2, PDZD7, PDZK1IP1, PDZRN4, PEF1, PEG3, PERM1, PEX5L, PF4, PGAP4, PGLYRP2, PGR, PHACTR3, PHC3, PHF21A, PHF7, PHKA1, PHKB, PHYHIP, PI16, PIANP, PIAS2, PIERCE1, PIGF, PIGL, PIK3C3, PIP4K2A, PITX1, PKD1, PKD1L2, PKDCC, PKDREJ, PKHD1, PKNOX2, PLA2G2D, PLCE1, PLEKHD1, PLEKHG4B, PLEKHH1, PLEKHN1, PLG, PLIN4, PLOD3, PLPBP, PLPPR3, PLPPR4, PLSCR4, PLTP, PLXDC2, PLXNA1, PLXNA2, PLXNA4, PLXNB1, PMS1, PNMA8A, PNMA8B, PNN, PNPLA5, POC1B, POLE2, POLN, POLQ, POLR3G, POM121L2, POMT2, PON2, POPDC1, POU5F1, POU5F1B, POU6F2, PPA2, PPARGC1A, PPDPF, PPFIA3, PPHLN1, PPIF, PPM1H, PPP2R2C, PPP6C, PPP6R3, PRDM5, PRDM7, PRELID2, PRG4, PRIM1, PRIM2, PRKAR1B, PRKCB, PRKD1, PRLR, PRODH2, PROM1, PROM2, PROSER2, PROX2, PRR11, PRR16, PRR19, PRR22, PRR36, PRR7, PRRG1, PRRT3, PRRT4, PRSS16, PRSS53, PSD2, PSEN1, PSG4, PSG6, PSG7, PSG8, PSME3IP1, PSPN, PSTPIP2, PTCH2, PTCHD1, PTCHD3, PTCHD4, PTGIR, PTK2, PTP4A2, PTPN5, PTPRA, PTPRT, PTPRU, PTTG1IP, PXDNL, PYCR2, PYGM, QKI, QTMAN, R3HDM1, RAB15, RAB17, RAB26, RAB32, RAB3B, RAB3C, RAB6A, RABGAP1, RABGEF1, RABIF, RAC1, RAD23B, RANBP17, RANBP9, RAP1GDS1, RAPGEF2, RASA1, RASD2, RASL10B, RAX, RBFOX3, RBM23, RBM33, RBM39, RBM5, RBM6, RBP3, RBX1, RCL1, RCOR2, RCVRN, RDH11, RDH16, REC8, RELCH, REPS1, REPS2, RERE, RFX3, RGCC, RGMA, RGS10, RGS11, RGS5, RHBDD1, RHBDD3, RHBDF1, RHBDF2, RHBDL3, RHEB, RHOBTB3, RHPN2, RIC3, RIC8B, RICTOR, RILP, RILPL1, RIMBP2, RIMS4, RIPK4, RNASEK, RNF112, RNF13, RNF170, RNF215, RNF216, RNF222, RNF24, RNF38, RNFT1, RNFT2, ROR2, RP1, RPA1, RPN2, RPRD1B, RPTN, RSBN1L, RSF1, RSPH6A, RSPO3, RSRC1, RSU1, RTL1, RTN4, RTN4RL1, RTN4RL2, RTP5, RUBCN, RUFY4, RUNX1, RYK, RYR1, SACK1A, SACK1C, SACK1F, SALL1, SALL3, SALL4, SAMD14, SAMD5, SANBR, SARS2, SAXO6, SBK3, SCAF8, SCARF1, SCARF2, SCART1, SCFD1, SCLT1, SCN10A, SCN11A, SCN1A, SCN2B, SCN3B, SCN4B, SCN8A, SCNN1A, SCUBE3, SDHAF2, SEC14L3, SEC22A, SEC61A1, SELENOT, SEMA3E, SEMA4B, SEMA4D, SEMA4G, SEMA5B, SEMA6B, SEMA6D, SENP6, SEPTIN6, SERF2, SERINC3, SERPINA10, SETMAR, SEZ6, SFI1, SFRP4, SFTPB, SFXN3, SGCD, SGMS1, SH2D4B, SH3BGRL3, SH3PXD2B, SHANK2, SHH, SHISA6, SHISA7, SHISA9, SHISAL1, SHROOM1, SHROOM3, SIM2, SIX1, SIX4, SKA3, SKOR1, SLAIN2, SLC10A4, SLC11A2, SLC13A5, SLC15A4, SLC16A1, SLC17A4, SLC17A5, SLC17A7, SLC17A9, SLC18A3, SLC1A2, SLC20A2, SLC22A11, SLC22A12, SLC22A23, SLC22A7, SLC22A8, SLC23A1, SLC25A18, SLC25A43, SLC25A47, SLC26A1, SLC2A10, SLC2A12, SLC2A13, SLC2A3, SLC30A3, SLC33A1, SLC34A1, SLC34A2, SLC35D2, SLC35G2, SLC37A2, SLC38A5, SLC38A9, SLC3A1, SLC45A4, SLC46A1, SLC52A1, SLC52A3, SLC5A2, SLC5A7, SLC5A9, SLC60A2, SLC6A1, SLC6A11, SLC6A12, SLC6A17, SLC6A19, SLC6A5, SLC7A14, SLC8A2, SLC9A9, SLCO2A1, SLCO5A1, SLFNL1, SLIT1, SLIT2, SLITRK2, SLITRK3, SLITRK5, SLK, SLMAP, SLTM, SMAD5, SMARCA5, SMARCAL1, SMG1, SMIM5, SMIM7, SMNDC1, SMO, SMOC1, SMYD3, SNED1, SNX22, SNX24, SNX32, SNX5, SORCS1, SORCS2, SOS1, SOWAHB, SOX11, SOX8, SOX9, SP7, SPAST, SPATA31C1, SPATA31C2, SPATA31D1, SPATA31E1, SPATA31F1, SPATA31H1, SPATA33, SPDEF, SPEG, SPHKAP, SPIDR, SPIRE1, SPIRE2, SPMIP4, SPNS1, SPPL3, SPSB4, SPTBN4, SQLE, SRBD1, SRC, SRCIN1, SRRM3, SRRM4, SRRM5, SRSF12, SSBP2, SSC5D, ST3GAL3, ST6GAL1, ST6GAL2, ST8SIA2, ST8SIA3, STAB2, STAU2, STC2, STK24, STK3, STK31, STK39, STMN2, STOML1, STPG2, STRA6, STRAP, STRN4, STT3A, STT3B, STUM, STX7, STXBP5, STXBP5L, STYXL2, SUPT20HL2, SUPT4H1, SUSD1, SUSD2, SUSD3, SUSD5, SUZ12, SV2A, SV2B, SVEP1, SYCE1, SYNDIG1, SYNE4, SYNGR3, SYNPO2L, SYT12, SYT2, SYT6, SYT8, SYT9, TACR1, TADA2A, TAF10, TAF1L, TAGLN2, TAL1, TAOK1, TAPT1, TARS3, TASP1, TBC1D14, TBC1D31, TBC1D9B, TBCK, TBX15, TBX5, TBXAS1, TBXT, TCHH, TCHHL1, TDRD6, TEAD3, TECTA, TEF, TENM3, TENT2, TEX14, TEX2, THADA, THRB, THSD4, THSD7A, TIAM2, TICRR, TIMMDC1, TLCD2, TLCD3A, TLK2, TLL2, TLX1, TM2D1, TM6SF1, TM7SF3, TMBIM1, TMED3, TMEFF2, TMEM106C, TMEM108, TMEM120B, TMEM132A, TMEM132B, TMEM132C, TMEM132D, TMEM132E, TMEM138, TMEM151B, TMEM161A, TMEM165, TMEM169, TMEM181, TMEM184A, TMEM200A, TMEM236, TMEM25, TMEM258, TMEM45A, TMEM62, TMEM63A, TMEM74, TMEM87A, TMEM9, TMEM92, TMPRSS13, TMPRSS4, TMPRSS6, TMT1B, TNC, TNFRSF11A, TNR, TNS4, TOM1L1, TP73, TPH1, TPH2, TPM2, TPM3, TPM4, TPP2, TPST1, TRAPPC1, TRARG1, TREM2, TRIL, TRIM15, TRIM17, TRIM24, TRIM29, TRIM37, TRIM45, TRIM46, TRIM67, TRIM71, TRIM9, TRNT1, TRO, TRPC4, TRPC5, TRPM1, TRPM3, TRPM7, TSHR, TSLIG1, TSLP, TSPAN10, TSPAN11, TSPAN15, TSPYL6, TTBK1, TTC22, TTLL5, TUBA1B, TUBA1C, TUBA4B, TUBAL3, TUBGCP4, TVP23A, TVP23B, TXNDC2, TYRO3, TYW1, TZMP1, U2AF1L4, UBAC2, UBAP1L, UBAP2, UBASH3B, UBE2C, UBE2F, UBE2Q2, UBE2QL1, UBE3A, UBN2, UBQLN1, UBR1, UBR5, UBXN4, UBXN7, UGGT1, UGT3A1, UHRF2, UIMC1, UMODL1, UNC5A, UNC5C, UNC5D, UNC79, UNC80, USH1G, USH2A, USP33, USP40, USP43, USP48, VAMP3, VAX1, VDAC2, VDAC3, VEGFC, VEZT, VGLL4, VIPR2, VIRMA, VPS37A, VPS50, VPS54, VRTN, VSIG10L, VSTM4, VSX2, VTI1B, VWA1, VWA3A, VWA5B2, WASHC3, WDPCP, WDR37, WDR7, WDR86, WDR87, WDR97, WFIKKN1, WFIKKN2, WIPF1, WIPI1, WNK4, WNT10B, WNT2B, WNT3A, WNT4, WNT5A, WNT5B, WNT7B, WNT9A, WNT9B, WSCD2, WWOX, WWP1, XCR1, XIRP1, XKR4, XKR6, XKR7, XPNPEP1, XPO1, XPO7, YEATS2, YES1, YIF1B, YIPF2, YPEL2, YWHAZ, ZAN, ZC2HC1C, ZC3H11D, ZC3H12C, ZCCHC17, ZCCHC2, ZCWPW2, ZDHHC11, ZDHHC11B, ZDHHC15, ZDHHC23, ZFAND2A, ZFAND6, ZFHX2, ZFHX4, ZFPM2, ZFR2, ZIC1, ZIC2, ZIC4, ZMAT4, ZMYND11, ZMYND12, ZMYND8, ZNF10, ZNF236, ZNF280D, ZNF292, ZNF334, ZNF346, ZNF385C, ZNF445, ZNF462, ZNF469, ZNF473, ZNF488, ZNF497, ZNF536, ZNF556, ZNF593OS, ZNF625, ZNF66, ZNF664, ZNF665, ZNF740, ZNF75A, ZNF843, ZNF892, ZNF90, ZSCAN22, ZSCAN23, ZZEF1
Column: abb1654_Data_file_S1.xlsx-Downregulated_genes-List_of_downregulated_genes_AD_vs_NCI
Caption: Data file S1

Paper: PMC7821903 (part 3 of 4)
